Gene lists read by software from the paper's tables and supplementary files (Rummagene). Names were converted to human gene symbols, whatever the organism studied; row order is not kept.

Genes (591): A1BG, A2M, AAAS, ACAA2, ACP3, ACSL1, ACTA2, ACTB, ACTBL2, ACTN1, ACTN4, ACTR3, ADAMTS13, ADIPOQ, AFM, AGT, AHDC1, AHNAK, AHSG, AKAP9, ALB, ALCAM, ALDH1A1, ALDH1A3, ALDH7A1, ALDOA, ALDOB, AMBP, AMPD3, ANG, ANTXR2, ANXA1, ANXA2, ANXA3, ANXA4, ANXA5, ANXA8, AP3D1, APCS, APEH, APLP2, APMAP, APOA1, APOA2, APOA4, APOB, APOC1, APOC2, APOC3, APOC4, APOD, APOE, APOF, APOH, APOL1, APOM, APP, ARF3, ARFGAP3, ARG1, ARL1, ASPRV1, ATP1A1, ATP5F1A, ATP5F1B, ATP6V1A, ATRN, AZGP1, B2M, B3GALT6, BCAP31, BCHE, BLMH, BTD, C1QA, C1QB, C1QBP, C1QC, C1R, C1RL, C1S, C2, C3, C4A, C4B, C4BPA, C4BPB, C5, C6, C7, C8A, C8B, C8G, C9, CALM1, CALML3, CALML5, CAMP, CANX, CAP1, CAPN1, CAPNS1, CAPZA1, CAPZA2, CARD9, CASP14, CASP3, CAT, CD14, CD5L, CDC5L, CDH5, CDK8, CDSN, CES1, CES2, CFB, CFD, CFH, CFHR1, CFHR2, CFHR3, CFHR5, CFI, CFL1, CFP, CIZ1, CKMT1A, CLEC3B, CLTC, CLU, CNDP1, COL6A3, COLEC11, CORO1C, COX7A2, CP, CPA4, CPB2, CPN1, CPN2, CPNE2, CPT1A, CRABP2, CREG1, CRISP3, CRP, CRTAC1, CST3, CST6, CSTA, CSTB, CTSA, CTSB, CTSC, CTSD, CTSG, CTSH, CUL3, CXADR, CYB5R1, CYFIP2, DBH, DCD, DDOST, DDX3X, DEFA1, DHX9, DLST, DMBT1, DSC1, DSC2, DSC3, DSG1, DSP, DSTN, DYNC1LI1, ECM1, EEF1A1, EEF1G, EEF2, EFEMP1, EIF2B4, EIF4A1, EIF5, EIF5A, ELANE, ENO1, EPPK1, ERO1A, EVPL, EXOC1, EZR, F10, F11, F12, F13A1, F13B, F2, F5, F7, F9, FABP5, FAM120A, FBLN1, FBP1, FBXO22, FBXO45, FCGBP, FCGR3A, FCGR3B, FCN2, FCN3, FERMT3, FETUB, FGA, FGB, FGG, FLG, FLG2, FLNA, FLNB, FN1, FSCN1, GAPDH, GBA1, GC, GGCT, GGH, GLUL, GM2A, GNL2, GNPDA1, GOT2, GP5, GPD2, GPI, GPLD1, GPX3, GSDMA, GSN, GSTP1, GTF3C3, H1-4, H2AC4, H2BC12, H3C1, HABP2, HAL, HBA1, HBB, HBD, HBG1, HEXA, HEXB, HGFAC, HLA-A, HNRNPA1, HNRNPA2B1, HNRNPCL2, HNRNPH1, HNRNPK, HP, HPR, HPX, HRG, HRNR, HSD17B4, HSP90AA1, HSP90AB1, HSP90B1, HSPA1A, HSPA5, HSPA6, HSPA8, HSPB1, HSPE1, IDE, IGF1, IGF2, IGFALS, IGFBP3, IGLL1, IGLL5, IKBKE, IMPA2, IQGAP1, ISG20, ITGA2B, ITGB2, ITIH1, ITIH2, ITIH3, ITIH4, IVL, JCHAIN, JUP, KDM5C, KHSRP, KIF15, KIF5B, KLK6, KLKB1, KNG1, KPRP, KRT1, KRT10, KRT13, KRT14, KRT16, KRT17, KRT18, KRT19, KRT2, KRT20, KRT23, KRT33B, KRT36, KRT4, KRT5, KRT6A, KRT6B, KRT6C, KRT7, KRT78, KRT80, KRT86, KRT9, LAMP1, LBP, LCA5L, LCAT, LCN1, LCN2, LCP1, LDHA, LDHB, LGALS3BP, LGALS7, LMF2, LMNA, LOC102724971, LPA, LRG1, LTBP1, LTF, LUM, LYZ, MACIR, MAOA, MASP1, MASP2, MATR3, MBD2, MBL2, MCM3, MCM4, MDH2, MED22, MMP9, MMRN1, MPO, MST1, MT-CO2, MYH14, MYH9, MYL12B, MYL6, NAT1, NAT8, NCCRP1, NDUFS6, NID1, NME1, NOVA2, NPM1, NRDC, NUCLEOLIN, OFD1, OLFM1, ORM1, ORM2, P4HB, PABPC1, PCOLCE, PCYOX1, PDIA3, PDZK1IP1, PF4, PF4V1, PFN1, PGAM1, PGK1, PGLYRP2, PHB1, PIGR, PIP, PKM, PKP1, PKP2, PLBD1, PLCH1, PLD3, PLEC, PLG, PLS3, PLTP, PNP, POF1B, PON1, PON3, POTEF, PPAN, PPBP, PPIA, PPID, PPIF, PRDX1, PRDX2, PRG4, PROC, PROS1, PROZ, PRSS1, PRSS3, PRTN3, PSMA1, PSMA2, PSMA3, PSMA4, PSMA5, PSMA6, PSMA7, PSMB1, PSMB2, PSMB3, PSMB4, PSMB5, PSMB6, PSMB7, PSMD12, PZP, QSOX1, RAB10, RAB35, RAB5A, RAB6B, RACK1, RAD50, RAP1B, RASA2, RASSF5, RBM25, RBP4, RFX7, RIC8B, RNASE4, RNH1, RPL11, RPL14, RPL15, RPL22, RPL30, RPL31, RPL8, RPLP0, RPLP1, RPLP2, RPN1, RPN2, RPS10, RPS15A, RPS16, RPS18, RPS2, RPS20, RPS24, RPS3, RPS7, RPS8, RPS9, RPSA, RTF1, RTN4, S100A10, S100A11, S100A14, S100A16, S100A2, S100A6, S100A7, S100A8, S100A9, S100P, SAA1, SAA2, SAA4, SCRIB, SCYL1, SEC23B, SELENOP, SEMG1, SERPINA1, SERPINA10, SERPINA3, SERPINA4, SERPINA5, SERPINA6, SERPINA7, SERPINB12, SERPINB2, SERPINB3, SERPINB4, SERPINB5, SERPINC1, SERPIND1, SERPINE1, SERPINF1, SERPINF2, SERPING1, SETDB1, SFN, SHBG, SHROOM3, SHTN1, SIK3, SIPA1L2, SLC25A5, SLC4A1, SNRPB, SNRPD2, SNRPD3, SOD2, SOD3, SPP2, SPRR2E, SRPRA, SSR4, STUB1, STXBP1, SYPL1, TAGLN2, TBC1D22B, TCERG1, TF, TFAM, TFG, TGFBI, TGM1, TGM3, THBS1, THBS4, TKT, TLN1, TNXB, TPI1, TPM1, TPM2, TPM3, TPP1, TPP2, TPSB2, TPT1, TRHDE, TRIM29, TRPM4, TTR, TUBA1B, TUBA4A, TUBB, TUBB4B, TUBB6, TUFM, TXLNA, TXN, TYMP, UBA1, UBB, UBR5, USP16, VCL, VCP, VDAC1, VDAC2, VDAC3, VTN, VWF, YWHAB, YWHAE, YWHAQ, YWHAZ
Column: 41366_2025_1837_MOESM2_ESM.xlsx-Table_S1-Unnamed_1

Genes (105): ACP3, ADIPOQ, AHDC1, AMPD3, APOC1, APOC4, APOF, ASPRV1, ATP5F1A, ATP5F1B, B3GALT6, BTD, C2, C8B, CDH5, CDK8, CES1, CFHR1, CFHR2, CFHR5, CFP, CIZ1, CNDP1, COLEC11, COX7A2, CPA4, CPB2, CPN1, CPT1A, CRISP3, CRP, CRTAC1, CST6, ERO1A, F12, F13B, FCGR3A, FCGR3B, FETUB, FLG, GPD2, GPLD1, GTF3C3, H1-4, H2AC4, H2BC12, H3C1, HABP2, IGF1, IGLL1, IKBKE, ISG20, KDM5C, KRT23, KRT86, LCA5L, LCAT, LMF2, LOC102724971, MACIR, MAOA, MBD2, MED22, MST1, MT-CO2, NAT8, NDUFS6, NOVA2, NRDC, OLFM1, ORM2, PF4, PF4V1, PKP1, PLBD1, PLCH1, POF1B, PPAN, PPIF, PROC, PRSS1, RACK1, RASSF5, RFX7, RTF1, S100A2, SELENOP, SERPINA10, SERPINA6, SERPINB2, SETDB1, SHTN1, SIK3, SIPA1L2, SOD2, SPRR2E, SRPRA, TBC1D22B, TCERG1, TFAM, TNXB, TPSB2, TRIM29, UBR5, USP16
Column: 41366_2025_1837_MOESM2_ESM.xlsx-Table_S2-Unnamed_1

Genes (15): ATRN, BCHE, CRP, HBA1, HBB, HBD, KRT1, KRT10, KRT14, KRT2, KRT6A, KRT9, POTEF, SAA1, TTR
Column: 41366_2025_1837_MOESM2_ESM.xlsx-Table_S4-Unnamed_1

Genes (7): C4A, C4BPA, CFH, KRT4, LTF, PLCH1, SHROOM3
Column: 41366_2025_1837_MOESM2_ESM.xlsx-Table_S7-Unnamed_1

Paper: PMC12463671
